Source: Rummagene, which extracts columns of genes from supplementary tables. Genes are given as human symbols even where the study used another organism, and not in the table's order.

Genes (431): ABAT, ABCB8, ABCF2, ACAP2, ACTN1, ADAMTSL3, ADAP2, ADIG, ADPRH, AGPAT4, AGT, AKR1C3, ALDH1L1, ALX4, ANKRD6, AP2A1, APAF1, ARHGEF15, ARL17A, ARR3, ARSD, ASAP3, ASIC1, ASPNAT, ATAD3A, ATG4C, ATN1, ATP6V0A1, ATP7A, BCAS1, BCL2L11, BCL2L15, BDH2, BEX3, BGN, BICRAL, BLOC1S5, BMP8A, BNIPL, BRPF1, BRPF3, BRSK2, BTNL9, C8A, CABIN1, CACNA2D4, CACNG3, CALCA, CALCB, CASK, CASKIN1, CD160, CD207, CD276, CD5, CDC50B, CDH4, CEACAM3, CELA1, CELF3, CEP15, CES3, CFAP157, CFAP92, CHRDL2, CHURC1-FNTB, CIDEA, CLCA2, CLEC3B, CLEC4E, CLIC5, CLNK, CLUL1, CLXN, COL13A1, COL8A2, CPE, CPVL, CPXM2, CREG2, CRISP3, CST3, CTTNBP2NL, CUBN, CUX2, CX3CR1, CXCL3, CXCL5, CYP1A1, DBN1, DIPK1C, DLGAP3, DLGAP4, DMC1, DNAH10, DNAH7, DNM3, DOCK9, DRC2, DSG3, DTWD1, DUSP15, DUSP3, ECM1, EFEMP2, EGLN3, ELAPOR1, EPB41, EPB41L3, EPB41L4A, EPHB1, EPHB3, EPM2A, EPS8L1, ERAP2, ERBB2, ESRRG, EXD3, F7, FADS1, FAIM2, FAM117B, FAM13A, FANCM, FBLN7, FBXL5, FCER1G, FCRL3, FCRLB, FGD6, FGF1, FGF20, FHL5, FLNC, FMN2, FN1, FNDC3A, FPR2, FREM1, FYN, FZD4, G6PC1, GABARAPL1, GABBR2, GAS7, GCC2, GFOD2, GK, GLB1, GLDN, GM2A, GPHN, GPM6A, GPR26, GPRIN1, GRHL3, GRID2, GRIK2, GSK3A, GUCA2B, H6PD, HCN3, HDAC9, HES4, HEY2, HIPK4, HLF, HPCA, ICA1, IGFBPL1, IGFLR1, IHH, IKZF4, IL13RA1, IL18BP, IL1A, IL20RB, INO80D, INSM2, IQGAP3, IRF5, ITGA11, ITIH2, IVNS1ABP, IZUMO4, KCNB2, KCNC1, KCNC4, KCND3, KCNJ16, KCNMB4, KCNS1, KCTD13, KIAA0319L, KIAA0513, KIAA1755, KIF1C, KIF26A, KLHDC8A, KLHL24, KLHL3, KLK11, KLK8, LAMC3, LDHAL6A, LIN7B, LKAAEAR1, LMCD1, LMF1, LMO2, LRCH3, LRP4, LSR, LTK, LYPD6B, MAP1LC3A, MAP2K5, MAPK12, MBTD1, MCF2L, MCPH1, MED23, MED28, METTL27, MEX3C, MITF, MIXL1, MKNK2, MOB3B, MORC1, MSR1, MTERF2, MTSS1, MYADML2, MYL11, MYLIP, MYO10, MYOM1, N4BP2L1, NADK2, NBAS, NEDD4L, NEURL1, NOVA2, NOX1, NOXA1, NPAS4, NPHP1, NPHP3, NPRL3, NTRK2, OCM2, OCRL, OLAH, OLFM1, OMD, OXT, PACSIN1, PAM, PAN2, PARD6G, PAX8, PCED1B, PCNX3, PDCD1, PDE11A, PDPR, PEAK1, PEBP4, PEX6, PGAP3, PGK2, PGM2L1, PGM3, PHF24, PI4K2A, PIK3AP1, PIK3IP1, PLAGL1, PLS3, PMCH, PNOC, PNRC1, POLL, POLM, PPFIBP2, PPIL6, PPP1R17, PPP2R2C, PRDM2, PRG4, PTCD2, PTGER2, PTGIR, PTGR2, PTN, PTPN1, PTPRB, PXMP4, PYROXD2, RAB26, RAB37, RALGDS, RAPH1, RASGEF1B, RASSF4, RBPMS, RCAN3, RDH10, RDH5, REEP1, REM2, RHOD, RIOK3, RIPK2, RNASEL, RNASET2, RNF112, RNF152, RNF19A, RORA, SACK1A, SASH1, SAT1, SAYSD1, SCGB3A2, SCN10A, SCN2A, SELP, SEMA3D, SETD6, SEZ6L2, SH3RF2, SIDT1, SIGLEC11, SIPA1L2, SIRPD, SIRPG, SLC12A6, SLC13A2, SLC16A10, SLC22A7, SLC25A29, SLC34A3, SLC35A2, SLC41A1, SLC44A1, SLC6A13, SLFN13, SMTNL2, SMYD1, SNCA, SNX19, SOCS2, SOX4, SP6, SPACA3, SPINT1, SPP1, STAT2, STK38, STON1-GTF2A1L, STOX1, SULT1A2, SULT1C2, SUN5, SYNGR3, SYT5, TBC1D16, TBC1D17, TCERG1L, TCF7, TENT2, TENT5A, TEX15, TGM5, THRA, THRB, TIGIT, TIPARP, TMEM163, TMEM67, TMT1A, TNFRSF18, TNFRSF4, TNFRSF9, TNFSF13B, TNNC2, TNS1, TNXB, TP73, TPD52L3, TRIM22, TRIM23, TRIO, TRMT1L, TSC22D3, TSKU, TTC28, TTN, TTYH2, TUB, TXLNG, UBE2H, UGGT2, UNC13B, UNC93A, USP6, UTS2, VCPIP1, VSIR, VWA1, WDR19, WNK2, ZAN, ZBTB38, ZBTB7A, ZC2HC1A, ZER1, ZG16B, ZMAT3, ZNF24, ZNF416, ZNF443, ZNF446, ZNF484, ZNF547, ZNF777, ZNF827, ZNF83, ZSCAN2
Column: jcmm0013-3343-sd2.xls-cluster4-Ensembl

Genes (820): ABAT, ABCD4, ABHD17B, ABI2, ABL2, ABLIM1, ACACB, ACAP2, ACTN4, ADAM20, ADAT2, ADCK1, ADCY7, ADD2, ADH4, ADPRH, ADTRP, AFDN, AFF4, AGA, AIF1, AIG1, AK1, AK9, AKT2, ALCAM, ALDH7A1, ALDOB, AMACR, AMFR, ANGPT1, ANK1, ANKFY1, ANKH, ANKLE1, ANKRD12, ANKRD17, ANKRD22, ANKRD28, ANP32A, AP3S2, APLP2, APOC1, AQP2, AQP3, AR, ARAP3, ARHGAP29, ARHGEF5, ARK2C, ARL6IP6, ASAP1, ATAD1, ATE1, ATF7IP2, ATG10, ATP11A, ATP1A4, ATP4B, ATP5MC3, ATP6V0A1, ATP7A, ATP8B2, ATRN, AUH, AVPR2, B4GALT1, B4GALT6, BACE1, BACH2, BASP1, BBS9, BCAR1, BCL2L11, BCL2L2, BFSP2, BICRA, BLCAP, BOP1, BPNT2, BPTF, BRD10, BRF1, BRS3, BSPRY, BTBD7, BTNL8, C11orf21, C1orf54, C2, C22orf15, C6orf47, CA6, CAB39L, CACNB2, CACNG8, CAMK1D, CAMKMT, CAND1, CAPN12, CAPN15, CARD14, CARMIL1, CARMIL2, CASP10, CASQ1, CCDC125, CCDC185, CCDC27, CCDC90B, CCNK, CCNT2, CD27, CD28, CD33, CD4, CD44, CD47, CD79B, CD80, CD9, CDC42EP3, CDK10, CDK13, CEACAM1, CEBPE, CELF5, CENPI, CEP63, CFAP157, CFAP43, CFAP52, CFAP91, CFDP1, CFP, CHD6, CHST7, CIRBP, CLDN10, CLNK, CNNM1, CNNM2, CNNM3, COP1, COPS7B, CPAP, CPM, CPT2, CREB1, CRTC2, CRY1, CSGALNACT1, CSNK2A1, CSTPP1, CTBP1, CTBP2, CTHRC1, CTLA4, CTSA, CTSH, CTSS, CTXN1, CUX1, CUZD1, CXCR4, CYP2B6, CYP2R1, CYP4A11, CYSTM1, DAAM1, DAXX, DBP, DCAF4, DCAF5, DCAF8, DDAH2, DDC, DDX59, DEFB132, DENR, DGAT1, DGCR2, DGKE, DGKH, DHX34, DHX37, DHX57, DICER1, DIP2A, DIP2B, DIS3, DIXDC1, DLGAP4, DMAC2L, DMBT1, DNAAF1, DNAJB4, DNAJC18, DNAJC4, DOCK9, DOP1A, DPEP2, DPH1, DPYD, DRC2, DRD2, DST, DTNA, DTNB, DTWD1, DTX2, DUSP16, ECE1, EDDM3A, EDNRB, EFNA4, EGR1, EHBP1, EIF1, EIF3F, EIF4E3, ELAPOR1, ELL, ELL3, EMP1, EPB41, EPHA10, EPHA8, EPHB1, EPHX2, ERC1, ERF, ERLIN2, ERN1, ETV7, EXOC6B, EXT1, F2RL1, F5, FAM111A, FAM120A, FAM171A1, FAM184A, FAM217A, FAM53B, FAM91A1, FBH1, FBN1, FBXL16, FCMR, FEM1B, FEM1C, FGD2, FGF7, FHL2, FHL5, FLI1, FLNB, FLVCR2, FNBP1, FOSL2, FOXK2, FOXN3, FOXP3, FST, FUOM, FXR1, FYCO1, GABBR1, GALNT7, GAPDHS, GDPD5, GEMIN8, GFPT1, GGA2, GIMAP4, GLCCI1, GLP1R, GLUL, GM2A, GMDS, GNAO1, GNG8, GOLGB1, GP1BA, GPATCH2L, GPC1, GPC2, GPR18, GPR87, GRPEL2, GSPT1, GTF3A, GYPC, H1-10, H3C4, HABP4, HAND1, HAPSTR1, HDAC6, HDAC7, HELB, HERC4, HES1, HGSNAT, HLA-E, HMGN5, HOMER1, HPGD, HRK, HS6ST3, HUWE1, HYCC1, ID3, IFI27, IFNGR2, IFNK, IFT140, IGDCC3, IGF1, IGFBP3, IGLL1, IL11RA, IL13RA2, IL1R1, IL1R2, IL21R, IL23A, IL33R, IL5RA, IL6R, IPCEF1, IPO8, ISG20, ITGA6, ITGA7, ITGA8, ITGAM, ITGB2, ITIH4, ITPR2, ITSN2, IVNS1ABP, JADE2, JDP2, JPH4, JUN, KANK1, KANK3, KAT6A, KBTBD7, KCNIP3, KCNK9, KCNMB3, KCNQ1, KCTD1, KCTD15, KERA, KIAA0825, KIAA1549, KIAA1671, KIF6, KIFC2, KLC2, KLF10, KLF2, KLF7, KLF8, KLHDC9, KLHL17, KLHL22, KLHL3, KLHL36, KLHL6, KLK3, KREMEN1, KRIT1, KY, LAG3, LAPTM4B, LATS2, LEPR, LGMN, LILRB4, LMNTD2, LNX2, LONRF1, LOXL1, LRCH1, LRRC27, LRRC32, LRRC8A, LRRFIP2, LSM14B, LZTFL1, MAF, MAFG, MAL, MAP3K12, MAP3K5, MAP3K7, MAP4K4, MAPK13, MARK4, MAST4, MAT2B, MAX, MBOAT7, MBP, MEGF9, METAP2, METRNL, MEX3B, MEX3C, MFF, MGLL, MICAL2, MICAL3, MICB, MIGA2, MKLN1, MKRN1, MLLT10, MMP10, MMS19, MORN2, MPP3, MRGPRX1, MSI2, MST1, MSX2, MTF1, MTHFR, MTMR11, MTMR14, MTMR3, MTX3, MUSTN1, MVK, MXD1, MXD4, MYLK, MYO5C, MYOF, MYOM2, N4BP2L2, NAA16, NAP1L4, NAPRT, NAPSA, NAV2, NBR1, NCF1, NCF2, NDST3, NDUFS1, NEB, NFIB, NFIC, NIPA1, NIPBL, NKRF, NLRC5, NLRP1, NLRP2, NNAT, NOCT, NOL10, NPC2, NPDC1, NPR2, NR1D2, NRDC, NSA2, NSG1, NT5C, NT5DC3, NT5E, OAS1, OGDH, OPN5, OR10H3, OSMR, P4HA1, PACRG, PAPPA, PARD6G, PAX9, PBOV1, PBXIP1, PCMTD1, PCSK5, PCSK6, PDCD4, PDE4D, PDE4DIP, PDE6B, PDE9A, PDLIM5, PELI1, PEX13, PEX26, PEX6, PGM2L1, PGPEP1, PGS1, PHACTR2, PHKA1, PI16, PIK3CG, PITPNC1, PKD2, PLA2G12A, PLA2G4C, PLCD1, PLCL1, PLCXD2, PLEC, PLEKHA8, PLEKHG3, PLN, PLXNA2, PLXNB2, PNPLA7, POFUT2, POLRMT, POMGNT1, POR, POU2AF1, POU2F2, PPEF1, PPM1E, PPP4R2, PPT2, PRAMEF11, PRKCB, PRLR, PRMT2, PRODH2, PRUNE1, PSMB7, PSTK, PTAR1, PTGIR, PTHLH, PTP4A3, PTPN12, PTPRO, PURB, PYGO2, QSOX2, QTRT2, RAB32, RAB38, RAB3GAP1, RAB6B, RABEP1, RABGAP1L, RAD52, RANBP2, RARB, RARRES2, RASA3, RASAL2, RASGRP4, RASL11A, RB1CC1, RBFA, RBM33, RC3H2, RCAN1, RCAN2, RCL1, RENBP, RER1, RFC5, RFNG, RFTN1, RHOXF1, RIC1, RICTOR, RIF1, RIN3, RIPOR2, RNASET2, RND2, RNF144A, RNF157, RNF168, RNF187, RNF31, RNPC3, RORA, RPS6KA2, RPS6KA3, RPUSD3, RRAGD, RREB1, RS1, RUBCNL, RXRA, RYR1, SARNP, SBK1, SBNO2, SCN2B, SCUBE2, SDK1, SEC14L2, SEC31A, SEC31B, SECISBP2, SELL, SEMA3G, SEMA4A, SERPINA1, SERPINE1, SFTPC, SGK3, SGPP2, SGSH, SGSM2, SH3GLB2, SH3YL1, SHISA2, SIAE, SIN3A, SIRT6, SIX2, SLC16A10, SLC16A3, SLC16A5, SLC17A7, SLC1A1, SLC25A27, SLC25A29, SLC25A40, SLC25A53, SLC35D2, SLC44A1, SLC8B1, SLC9A3, SLC9A8, SLC9C2, SLCO3A1, SMAD3, SMAD7, SMC1A, SMYD2, SNAPC3, SNCA, SNPH, SNRK, SNX14, SNX2, SOX4, SOX5, SPACA9, SPATA9, SPOCD1, SPOCK2, SPON2, SPPL3, SPTB, SPTBN4, SPTBN5, SRCAP, SRPK2, SRPX, SSBP3, SSX2IP, ST3GAL2, ST3GAL3, ST6GALNAC4, STAC, STAT6, STAU1, STIMATE, STMN1, STMN3, STN1, STXBP3, SUMF1, SURF1, SUSD1, SUSD3, SVBP, SYT13, SYTL1, TAOK2, TASOR2, TBC1D13, TBC1D22A, TBC1D4, TBCA, TCAIM, TCP11L2, TECTA, TENT2, TERF2, TFAP2C, TG, THEM5, TIAM1, TIGD4, TJAP1, TJP2, TJP3, TK1, TK2, TLDC2, TLE3, TLE6, TLK1, TM4SF1, TMCO4, TMEM242, TMEM25, TMEM62, TMEM63A, TMPRSS15, TMTC1, TNFRSF10D, TNFRSF25, TNFRSF4, TNFRSF9, TNFSF13B, TNKS2, TOB1, TONSL, TP53I13, TPM4, TRA, TRDMT1, TRIM33, TRIM69, TRIM73, TRIP10, TRPS1, TRPV3, TRPV5, TSC1, TSPAN13, TSPAN18, TSPAN32, TSPYL1, TTC12, TTC39C, TTLL4, TTLL7, TULP4, TWIST1, UBE2B, UBE2D2, UBE2G2, UBE2H, UBE2U, UBE4B, UBL3, UBXN11, ULK2, UNC5B, UNC93B1, UPK3B, USP25, USP28, USP34, UTF1, UVSSA, UXS1, VAMP1, VAMP4, VCPIP1, VPS37C, VWA5A, VWA8, WDFY1, WDR55, WDR89, WIPI2, WNK1, WWOX, YEATS2, YPEL2, YPEL3, YPEL5, ZBTB16, ZBTB35, ZBTB40, ZBTB44, ZBTB48, ZC3H12D, ZDHHC1, ZFP90, ZKSCAN3, ZNF226, ZNF235, ZNF26, ZNF260, ZNF276, ZNF280B, ZNF281, ZNF302, ZNF350, ZNF395, ZNF407, ZNF432, ZNF44, ZNF490, ZNF496, ZNF589, ZNF592, ZNF596, ZNF615, ZNF638, ZNF701, ZNF71, ZNF831, ZNRF1, ZSCAN9
Column: jcmm0013-3343-sd2.xls-cluster5-Gene_Symbol

Genes (536): ABAT, ABCD4, ABI2, ABLIM1, ACAP2, ADAM20, ADAT2, ADCK1, ADCY7, ADPRH, ADTRP, AFF4, AGA, AIG1, AK9, ALCAM, ALDH7A1, ALDOB, AMFR, ANGPT1, ANK1, ANKLE1, ANKRD12, ANKRD22, AP3S2, APLP2, APOC1, APOLD1, AQP2, AQP3, AR, ARAP3, ARHGAP29, ARHGAP39, ARHGEF5, ARL6IP6, ASAP1, ATE1, ATP4B, ATP6V0A1, ATP8B2, ATRN, AVPR2, BACE1, BASP1, BBS9, BCL2L11, BCL2L2, BFSP2, BICRA, BRD10, BRF1, BRS3, BSPRY, BTBD7, C1QTNF3, C1orf54, C22orf15, CA6, CAB39L, CACNB2, CAND1, CAPN12, CARMIL1, CARMIL2, CASP10, CCDC125, CCDC180, CCDC185, CCDC27, CCDC66, CD27, CD28, CD33, CD4, CD47, CD79B, CD80, CDC42EP3, CDK10, CEACAM1, CEBPE, CELF5, CFAP157, CFAP43, CFAP91, CFP, CHD6, CHST7, CLDN10, CNNM1, CNNM2, CNNM3, CPM, CRTC2, CRY1, CSGALNACT1, CTBP2, CTHRC1, CTLA4, CTSA, CTSH, CTSS, CTXN1, CUZD1, CYP2B6, CYSTM1, DBP, DCAF4, DCAF8, DDX59, DEFB132, DGCR2, DGKH, DHX34, DHX37, DIP2A, DIS3, DLGAP4, DMAC2L, DMBT1, DNAAF1, DNAJB4, DNAJC18, DNAJC4, DOCK9, DPEP2, DRC2, DRD2, DTNB, DTX2, EDDM3A, EDNRB, EGFLAM, EGR1, EHBP1, ELAPOR1, ELL3, EMP1, EPB41, EPHA8, EPHB1, EPHX2, ERC1, ERF, ERGIC1, ERGIC2, ERN1, ETV7, F2RL1, F5, FAM114A1, FAM184A, FAM220A, FAM53B, FBH1, FBN1, FBXL16, FEM1B, FEM1C, FHL5, FLNB, FLVCR2, FOXK2, FOXP3, FRY, FUOM, FUZ, FYCO1, GDPD5, GEMIN8, GGA2, GIMAP4, GLCCI1, GLP1R, GLUL, GM2A, GNG8, GPC1, GPR87, GRPEL2, GVQW3, HAND1, HERC4, HES1, HMGN5, HOMER1, HPGD, HRK, HS2ST1, HUWE1, HYCC1, ID3, IFI27, IFNGR2, IFT140, IGDCC3, IGF1, IGFBP3, IGLL1, IHO1, IL11RA, IL13RA2, IL1R1, IL1R2, IL21R, IL23A, IL33R, IL5RA, IL6R, IPCEF1, IPO8, ISG20, ITGA6, ITGA7, ITGA8, ITGAM, ITIH4, ITPR2, JPH4, KANK3, KAT6A, KCNIP3, KCNK9, KCTD1, KCTD15, KERA, KIAA1549, KIAA1671, KIFC2, KLF10, KLF2, KLF7, KLHDC9, KLHL17, KLHL3, KREMEN1, KY, LAG3, LAPTM4B, LEPR, LGALS3, LGMN, LILRB4, LNX2, LOC124900286, LOXL1, LRRC32, LRRC8A, LYZ, LZTFL1, MAF, MAFG, MAL, MAP3K12, MAP3K5, MAP9, MAPK13, MARCHF5, MARK4, MAX, MBP, MEGF9, METRNL, MEX3B, MGLL, MIGA2, MKLN1, MKRN1, MLLT10, MMP10, MORN2, MRGPRX1, MSI2, MST1, MSX2, MTHFR, MTMR11, MTMR3, MVK, MXD1, MXD4, MYLK, MYO5C, MYOF, MYOM2, NAA16, NAPRT, NAPSA, NBR1, NCF2, NDST3, NDUFS1, NFIC, NIPA1, NKAIN2, NLRC5, NLRP2, NNAT, NOCT, NOL10, NPC2, NPDC1, NPHS1, NPR2, NR1D2, NSG1, NT5C, NT5DC3, NT5E, NTN5, OAS1, OR10H3, OTULIN, P4HA1, PACRG, PAPPA, PARD6G, PAX9, PBXIP1, PCMTD1, PCSK5, PDCD4, PDE4D, PDE4DIP, PDE9A, PDLIM5, PEX13, PEX6, PGM2L1, PHKA1, PI16, PIK3C2A, PIK3CG, PIK3IP1, PITPNC1, PLA2G12A, PLCD1, PLCL1, PLEC, PLEKHA8, PLEKHG3, PLEKHG5, PLXNB2, PNPLA7, POFUT2, POMGNT1, POR, POU2AF1, POU2F2, PPEF1, PPM1E, PRLR, PRUNE1, PTGIR, PTHLH, PTP4A3, PTPN12, PTPRO, PYROXD1, RAB38, RAB3GAP1, RAB6B, RABGAP1L, RAD52, RANBP2, RARB, RARRES2, RASA3, RASAL2, RASGRP4, RASL11A, RB1CC1, RBFA, RC3H2, RCAN1, RCAN2, RENBP, RETSAT, RFNG, RGPD3, RHOXF1, RIC1, RIN3, RIPOR2, RLIG1, RNASET2, RNF168, RORA, RPS6KA2, RRAGD, RS1, RUBCNL, RYR1, SBNO2, SCUBE2, SEC14L2, SEC31B, SECISBP2, SELL, SEMA3G, SERPINA1, SERPINE1, SETD5, SFTPC, SGK3, SGPP2, SGSH, SH3GLB2, SH3YL1, SHLD1, SIAE, SIK1, SIRT6, SIX2, SLC16A5, SLC17A7, SLC1A1, SLC25A29, SLC25A40, SLC35D2, SLC44A1, SLC8B1, SLC9A8, SLC9C2, SLCO3A1, SMAD7, SMC1A, SNCA, SNPH, SOX4, SPACA9, SPATA45, SPATA9, SPOCD1, SPOCK2, SPON2, SPOPL, SPPL3, SPTBN4, SRCAP, SRPK2, SRPX, SSX2IP, ST3GAL2, ST3GAL3, ST6GALNAC4, STAC, STAT6, STMN3, STXBP3, SURF1, SUSD1, SUSD3, SVBP, SWAP70, SYT13, SYTL1, TAOK2, TAS1R1, TBC1D13, TBC1D4, TCAF2, TENT2, TFAP2C, TG, TIAM1, TIGD4, TJAP1, TJP3, TLE3, TLE6, TLK1, TM4SF1, TMCO4, TMEM106B, TMEM134, TMEM168, TMEM25, TMEM62, TMEM63A, TMPRSS15, TNFRSF10D, TNFRSF9, TNFSF13B, TNKS2, TOR4A, TRDMT1, TRIM69, TRIP10, TRPS1, TRPV3, TRPV5, TSPAN18, TSPAN32, TTC12, TTC39C, TTLL7, TULP4, UBE2B, UBE2U, UBL3, UBXN11, ULK2, UNC5B, UNC93B1, USP25, USP28, USP34, UTF1, UXS1, VAMP1, VAMP4, VCPIP1, VPS37C, VWA5A, VWA8, VWCE, WDFY1, WWOX, YPEL5, ZBTB35, ZBTB40, ZBTB44, ZKSCAN3, ZNF226, ZNF235, ZNF26, ZNF276, ZNF395, ZNF589, ZNF615, ZNF701, ZNF778, ZNF831, ZSCAN9
Column: jcmm0013-3343-sd2.xls-cluster5-Ensembl

Genes (729): ACER3, ACOT7, ACSL6, ADA, ADAM12, ADAM9, ADARB1, ADCK2, ADCY2, ADH4, ADORA2B, AEBP1, AGAP2, AGK, AKAP10, AKAP12, ALDH4A1, ALOX5AP, ALYREF, ANK2, ANK3, ANKLE2, ANKRD11, ANKRD13B, ANKRD13C, ANKRD22, ANLN, ANO3, ANXA1, ANXA8, AP1G2, APOBEC3B, APOC2, APOE, APOL6, APPL1, ARHGAP11A, ARHGAP18, ARHGAP19, ARHGAP26, ARL10, ARMC8, ARMCX1, ASAP1, ATAD2, ATAD5, ATP2C1, ATP6V0E1, ATXN2, AUNIP, AURKA, AURKB, AVPI1, B4GALT2, BAGE, BCL2L15, BCL3, BCLAF1, BCORL1, BEX1, BIRC5, BMP8B, BNC2, BRCA1, BRD4, BTBD10, BTN2A1, BUB1, BUB1B, C17orf67, C1R, C1orf21, C1orf35, C20orf141, C6orf118, C9orf72, CA12, CABP4, CACNA1B, CACNA1S, CACTIN, CAMK1, CAPN10, CARMIL1, CASP2, CBX3, CCDC22, CCHCR1, CCL17, CCNA2, CCNB1, CCNB2, CCR1, CCR2, CD200R1, CD38, CD84, CDC20, CDC45, CDC6, CDC73, CDCA2, CDCA3, CDCA5, CDCA8, CDK12, CDKN3, CDT1, CEACAM4, CENPA, CENPF, CENPI, CENPU, CEP41, CEP72, CERS3, CERS5, CHN2, CHTF18, CIT, CKS1B, CLDN1, CLEC16A, CLEC2B, CLU, CNNM3, COL10A1, COL27A1, COLGALT1, COMT, COPZ2, COQ8B, CORO1C, COTL1, COX4I1, CPAP, CPO, CPQ, CR1, CRELD1, CRYM, CSF1, CSF2, CSF2RA, CSF3, CST7, CSTF2T, CTDSPL2, CUL3, CXCL8, CYB5A, CYP8B1, DAB1, DACT2, DAO, DCLK1, DCLK2, DCLRE1B, DCN, DDR2, DDX11, DDX52, DEPDC1, DESI2, DHFR, DHRS9, DHRSX, DIO2, DIP2A, DLG1, DLGAP1, DLX4, DMXL1, DNAH1, DNAJB2, DNAJC3, DNAJC7, DNPEP, DPPA4, DPYS, DTL, DTYMK, DUSP6, DYNC2I2, DZANK1, E2F1, E2F2, E2F8, ECE2, EFNB2, EGFR, EIF1AY, EIF3K, EIF4E, EIF5B, ELN, ENG, ENTPD1, ENTPD6, EPB41L1, EPC1, EPHB3, EPS15L1, ERAP1, ERCC2, ESD, ESPL1, ESPN, EXO1, EXOC5, EXT1, F9, FAM86B1, FANCA, FANCD2, FAR1, FARSB, FASTKD4, FBN3, FBXW10B, FCGR1A, FEN1, FERRY3, FGFR1, FGFR3, FLCN, FLOT1, FLVCR1, FNTA, FOXE1, FOXM1, FOXP1, FOXQ1, FRAS1, FRMD4A, FSTL4, FUBP3, FUT4, G6PC3, GAB2, GAB3, GABPB2, GABRR2, GADL1, GALNT3, GAREM2, GBGT1, GCGR, GCNT1, GFPT1, GINS2, GINS4, GLRA3, GMNN, GNA15, GNLY, GOLIM4, GOLM1, GOLM2, GOSR2, GPD2, GPN3, GPR18, GPSM2, GRB10, GRHL1, GSTP1, GTF2F2, GTPBP1, GTSE1, GUCA1B, GUCA1C, GZMA, GZMB, GZMH, H2AX, H2BC21, H4C3, HABP4, HAUS8, HDGFL3, HDLBP, HFE, HIBCH, HIRIP3, HLA-DRB4, HMGB2, HMMR, HNRNPA3, HNRNPD, HRH4, HSD17B12, HSD17B14, HSD17B6, HSPA2, HSPA9, HSPB8, HYDIN, ICA1, ICAM1, ICE2, IGF1, IGFALS, IGSF9, IL15, INCENP, ING5, INSL3, INSM1, IPO11, IPO13, IQCF1, IQGAP2, IRAK1, IRF2BP1, IRX3, ITFG1, JAKMIP3, KCNE4, KCNS2, KCTD17, KCTD18, KCTD9, KDM2A, KDM5D, KDM8, KIAA1549, KIF16B, KIF20A, KIF21A, KIF23, KIF2C, KIF3C, KIF5C, KIFC1, KIR2DL5A, KLHL4, KLHL7, KNL1, KNSTRN, KRT86, KRTAP4-6, KRTCAP3, L2HGDH, LARP1B, LCE1E, LDLR, LHFPL6, LIFR, LIG3, LIMK2, LLGL1, LMNB1, LMNB2, LMO4, LMO7, LPAR3, LPCAT2, LRATD2, LRP5, LRR1, LRRTM1, LSM5, LTB4R, LYN, LZTS1, MAFG, MALSU1, MAMDC4, MAN2C1, MANEAL, MAP4K4, MAPK15, MARCKSL1, MARK3, MAST2, MBNL3, MBP, MCM10, MCM2, MCM4, MCM7, MCMBP, MED13L, MED23, MED25, MEF2C, MEGF8, MGST1, MIIP, MIS18A, MKI67, MLLT6, MPV17L2, MPZL1, MRPS12, MRPS5, MRTFA, MSC, MSH5, MSI2, MSTO1, MT1E, MT1F, MT1G, MT1H, MT1M, MT2A, MT3, MTCL1, MTFR2, MTHFD1L, MTUS1, MUC6, MVD, MYB, MYBL2, MYEOV, MYH11, MYH14, MYH2, MYH7, MYO1A, MYOZ3, NADK, NAPB, NBEAL2, NBL1, NCAPH, NDUFAF4, NEK2, NET1, NFATC2, NKG7, NLK, NPBWR2, NPFFR1, NREP, NRROS, NT5E, NTN3, NUB1, NUDT6, NUFIP2, NUP160, NUP188, NUSAP1, ODF2, OLFML2B, OR12D2, OR1J2, OR51B2, OR51B5, OR5V1, ORAI2, OSCAR, OSM, OTP, OTUD7A, OVOL2, P4HA2, PADI1, PAFAH1B1, PAGE4, PAGR1, PANK2, PARVG, PAX3, PCBP4, PCDH18, PCLAF, PCNT, PDE11A, PDE4DIP, PDE8B, PDIA4, PDIK1L, PDLIM7, PDS5B, PER2, PEX7, PFDN4, PFKP, PGBD1, PGLS, PHACTR3, PHF2, PIAS2, PIGN, PIGP, PIK3C2G, PIMREG, PIWIL2, PKIG, PKN3, PKP4, PLAC8L1, PLEKHA8, PLEKHB1, PLK1, PLK4, PLRG1, PLXDC1, POC1A, POLE2, POLQ, POLR2K, POLR3B, PPP1R15B, PPP1R7, PPP2R3A, PPP6R3, PRADC1, PRC1, PRDM11, PREP, PRKCE, PRMT3, PSIP1, PSME3, PSMF1, PSRC1, PTEN, PTGIS, PTGR1, PTK2, PTK7, PTPRG, PTPRM, PUDP, PVR, PYCR3, QKI, RAB40C, RAC1, RAD1, RAD51, RAD54L2, RAP1A, RASSF8, RBBP8, RBMS2, RCC1, RECQL4, REEP2, REG3G, RELA, RERE, RFC3, RGS12, RGS17, RGS6, RHEBL1, RHO, RHOD, RIF1, RNF121, RNF144B, RNF157, RNF38, RPL39L, RPS4Y1, RRM2, RSPH9, RUMY1, RUNX1, SACK1A, SAPCD2, SCARA5, SCD, SDK1, SEC14L2, SEL1L, SELENOI, SEMA3F, SEMA4D, SENP2, SESN3, SETBP1, SEZ6, SFXN4, SGO2, SIGLEC7, SLC11A2, SLC12A1, SLC19A1, SLC25A10, SLC25A15, SLC25A24, SLC30A1, SLC30A4, SLC35F6, SLC37A4, SLC39A3, SLC39A8, SLC44A4, SLC4A8, SLC60A1, SLC60A2, SLC7A11, SMAD1, SMC5, SMTN, SNAPC3, SNRNP48, SOCS4, SPAG5, SPART, SPATS2L, SPC25, SPHK2, SPIN3, SPON1, SPTB, SRCAP, SRPRB, SRSF3, SS18, STOX2, STRADA, STX12, STYK1, SULT1A1, SUV39H1, SVIL, SYNPR, TAS2R45, TBC1D5, TCAP, TCF3, TCF7L1, TCOF1, TCP11, TCP11L2, TEK, TGFB2, THADA, THOC6, THRSP, TIAM2, TIMM22, TK1, TLCD3B, TLK2, TM6SF1, TM6SF2, TMED4, TMEM106C, TMEM132A, TMEM165, TMEM255B, TMEM71, TNFRSF10C, TNFRSF8, TNPO2, TOM1L1, TONSL, TPD52, TPSAB1, TPX2, TRAF2, TRAPPC3L, TREML2, TRERF1, TRIM14, TRIM15, TRIM29, TRIP13, TRMT10A, TROAP, TRPV6, TSC22D2, TSPAN5, TSPOAP1, TTLL1, TUBA4A, TUBB1, TUBG1, TYMS, TYR, UBE2C, UBE2D4, UBE2O, UBE2S, UBE3B, UBXN8, UCHL1, UNC50, URGCP, USP18, USP46, USP9Y, UTP20, VANGL1, VASH1, VIRMA, VPS4A, VPS9D1, VSTM4, VTI1A, WARS2, WBP4, WDR27, WDR4, WWOX, XPNPEP1, YAP1, YES1, YPEL1, ZC3H18, ZFAND5, ZFPL1, ZFYVE19, ZFYVE28, ZIK1, ZKSCAN7, ZMYND8, ZNF117, ZNF333, ZNF337, ZNF367, ZNF418, ZNF445, ZNF503, ZNF527, ZNF536, ZNF649, ZNRF1, ZSCAN25
Column: jcmm0013-3343-sd2.xls-cluster6-Gene_Symbol

Genes (516): ACER3, ACOT7, ACSL6, ADA, ADAM9, ADARB1, ADCY2, AEBP1, AGK, AKAP10, AKAP12, ALDH4A1, ALOX5AP, ALYREF, ANK2, ANK3, ANKLE2, ANKRD13B, ANKRD18A, ANKRD22, ANLN, ANXA1, APOBEC3B, APOE, APPL1, ARHGAP11A, ARHGAP18, ARHGAP26, ARMC8, ARMCX1, ATAD2, ATAD5, ATP2C1, AUNIP, AURKA, AURKB, AVPI1, B4GALT2, BCL3, BCORL1, BEX1, BIRC5, BMP8B, BRCA1, BTBD10, BUB1, BUB1B, C12orf43, C12orf60, C15orf62, C1R, C1orf21, C1orf35, C5orf34, C6orf118, C9orf72, CA12, CABP4, CACNA1S, CACTIN, CAMK1, CARMIL1, CASP2, CCDC117, CCDC22, CCDC40, CCNA2, CCNB1, CCNB2, CCR1, CD200R1, CD38, CD84, CDC20, CDC45, CDC6, CDCA2, CDCA3, CDCA5, CDCA8, CDCP2, CDK1, CDK12, CDKN3, CEACAM4, CENPA, CENPF, CENPI, CENPU, CEP41, CERS3, CHTF18, CIT, CKS1B, CLDN1, CLEC2B, CLU, COL10A1, COLGALT1, COMT, CORO1C, COTL1, CPAP, CPO, CPQ, CRELD1, CRYM, CSF1, CSF2RA, CSF3, CST7, CUL3, CXCL8, CYB5A, DACT2, DAO, DCLRE1B, DCN, DDR2, DDX11, DEPDC1, DHRS7B, DHRS9, DLG1, DLX4, DNAH1, DNAJC22, DPPA4, DTL, DUSP6, DYNC2I2, DZANK1, E2F1, E2F2, E2F8, ECE2, EFNB2, EGFR, EIF1AY, EIF3K, ELN, ELP6, ENG, ENTPD1, EPHB3, EPS15L1, ERCC2, ESPL1, EXD3, EXO1, EXOC5, F9, FAM111B, FANCA, FANCD2, FAR1, FARSB, FASTKD4, FBN3, FCGR1A, FEN1, FERRY3, FLOT1, FOXM1, FOXQ1, FRMD4A, FSTL4, FUBP3, FUT4, G6PC3, GAB3, GABPB1, GABRR2, GALNT3, GAREM2, GBGT1, GGACT, GINS2, GINS3, GINS4, GLRA3, GMNN, GNA15, GNLY, GOLIM4, GOLM1, GPAT3, GPN3, GPSM2, GRB10, GRHL1, GSTP1, GTF2F2, GTPBP1, GTSE1, GUCA1B, GZMA, GZMB, GZMH, H2BC4, H4C3, HAUS8, HDGFL3, HIBCH, HIRIP3, HMGB2, HMMR, HOPX, HPGDS, HROB, HSD17B14, HSD17B6, HSPA2, HSPB8, HYAL3, ICAM1, IFT56, IGF1, IGFALS, IGSF9, IL15, IL34, IPO11, IPO13, IQGAP2, IRAK1, IRX3, JAK3, JAKMIP3, JPH4, KCNS2, KCTD17, KCTD18, KDM5D, KIF20A, KIF21A, KIF23, KIF2C, KIF3C, KIF5C, KLHL4, KLHL7, KNL1, KNSTRN, KRT86, KRTCAP3, L2HGDH, LCE1E, LIG3, LIMK2, LLGL1, LMAN1L, LMNB1, LMNB2, LMO4, LPAR3, LRATD2, LRR1, LRRC57, LRRTM1, LSM5, MAFG, MAGOHB, MAMDC4, MAMSTR, MANEAL, MAPK15, MARCKSL1, MARK3, MAST2, MBNL3, MBP, MCM10, MCM2, MCM4, MCM7, MED23, MEGF8, METTL21A, METTL26, MGST1, MIIP, MIS18A, MKI67, MROH2B, MRPS5, MRTFA, MSANTD1, MSC, MSI2, MSTO1, MT1E, MT1F, MT1G, MT2A, MT3, MTFR2, MTRFR, MTUS1, MVD, MYB, MYBL2, MYEOV, MYH11, MYH14, MYH2, MYH7, MYO1A, MYOZ3, NAPB, NCAPG, NCAPH, NEK2, NET1, NKG7, NPBWR2, NPFFR1, NREP, NRROS, NT5E, NTN3, NUDT6, NUP160, NUSAP1, ODF2, OLFML2B, OR51B5, ORAI2, OSCAR, OSM, OTUD7A, OVOL2, P4HA2, PADI1, PAFAH1B1, PAGE4, PALLD, PARPBP, PCBP4, PCDH18, PCLAF, PCNT, PDE11A, PDE8B, PDIA4, PDIK1L, PDLIM7, PER2, PFDN4, PFKP, PGBD1, PHAF1, PHF2, PIAS2, PIGN, PIK3C2G, PIMREG, PKIG, PKN3, PKP4, PLEKHG4B, PLK1, PLK4, PLXDC1, POC1A, POLE2, POLQ, POLR2K, PPP1R7, PPP2R3A, PRADC1, PRC1, PSME3, PSRC1, PTGIS, PVR, PYCR3, RAB40C, RAC1, RAD1, RAD51, RASSF8, RCC1, RECQL4, REEP2, REG3G, RERE, REXO5, RFC3, RHEBL1, RHO, RHOD, RMI2, RNF121, RNF144B, RNF157, RNF227, RNF38, RPL39L, RPS4Y1, RRM2, RUNX1, SACK1A, SAPCD2, SCD, SDK1, SEL1L, SELENOI, SEMA3F, SEMA4D, SENP2, SEPTIN11, SESN3, SETBP1, SEZ6, SFXN4, SHLD1, SIGLEC7, SIK3, SLC12A1, SLC19A1, SLC25A10, SLC37A4, SLC39A8, SLC4A8, SLC7A11, SLIT1, SMAD1, SMC5, SMTN, SNRNP48, SOCS4, SPAG5, SPART, SPC25, SPHK2, SRCAP, SRPRB, SS18, SSMEM1, STK26, STOX2, STPG2, STX12, SUV39H1, SYNPR, TBC1D5, TCAP, TCF3, TCF7L1, TCOF1, TCP11, TCP11L2, THADA, THOC6, THRSP, TIMM22, TK1, TLCD3B, TLE1, TMEM132A, TMEM151B, TMEM239, TMEM71, TNFRSF10C, TNFRSF8, TNPO2, TOM1L1, TPX2, TRAF2, TREML2, TRERF1, TRIM14, TRIM29, TRIP13, TRMT10A, TROAP, TRPV6, TSC22D2, TSPOAP1, TTLL1, TTLL4, TUBA4A, TUBB1, TUBG1, TUBGCP4, TYMS, TYR, UBE2C, UBE2D4, UBE2O, UBE3B, UCHL1, USP18, USP46, UTP20, VANGL1, VASH1, VIRMA, VSTM4, VTI1A, WBP4, WDR4, YAP1, YES1, YPEL1, ZC3H18, ZFPL1, ZFYVE28, ZKSCAN7, ZNF474, ZNF503, ZNF536, ZNF649, ZNRF1, ZSCAN25
Column: jcmm0013-3343-sd2.xls-cluster6-Ensembl

Genes (591): ABCC6, ABCC9, ABLIM2, ACTR1B, ADA, ADAD1, ADAM12, ADAMTS9, ADAP1, ADCYAP1R1, ADD2, ADORA1, ADORA3, AFF4, AK3, ALDOA, ALG13, AMACR, ANGPTL3, ANKHD1, ANKRD24, ANKRD6, AOPEP, APBB1IP, APOBEC3F, ARAP2, ARHGAP35, ARHGEF2, ARHGEF7, ARID1B, ARID5B, ARK2N, ARMC8, ASB6, ASH1L, ATAT1, ATF5, ATP11A, ATP2B4, ATP6V0A2, ATP6V1G3, ATXN1, ATXN2, BAG1, BAZ2B, BCAS3, BCL2L11, BCL2L2, BICRAL, BIVM, BLOC1S3, BLTP3A, BMP6, BMPER, BPTF, BTBD9, BTG1, BTNL9, C18orf54, C8orf33, CABLES1, CACNG5, CAMK2D, CAND2, CAPN13, CCDC186, CCDC22, CCR8, CD200, CD24, CD5, CD83, CD93, CDC5L, CDC7, CDH23, CDKN1C, CDYL, CEP170, CEP170B, CEP83, CEP97, CERS4, CETN1, CFAP91, CHD7, CHD9, CHML, CHRNG, CLBA1, CLCC1, CLDN15, CLEC4F, CLK4, CLN6, CLOCK, CMTM1, CMTM8, CNIH2, CNKSR2, COA7, COL1A1, COL4A1, COL4A2, COL6A1, COL7A1, COMMD10, COQ9, CPM, CPNE7, CPT1A, CRAT, CRCP, CREBZF, CRH, CRYGS, CSMD1, CSPG5, CTDSPL, CTTNBP2NL, CUL4A, CUL4B, CUL7, DAB2IP, DACH1, DDX20, DDX51, DEPDC5, DISC1, DNAAF1, DNAH11, DNAJC12, DNAJC5, DPCD, DPF3, DPH5, DPY19L1, DSN1, E2F7, EBAG9, EBP, EEIG2, EIF4G3, ELAVL4, ELOA2, EMP1, ENO1, ENTPD4, EPM2AIP1, ESYT3, ETNK2, EXOSC2, EYA3, FAM13A, FAM171B, FAM199X, FAM53A, FARP1, FASN, FBXL14, FBXO44, FCN1, FDFT1, FGA, FGR, FHL1, FMOD, FNTB, FOLH1, FOXP1, FOXP2, FRMD3, FRMD4A, FRMD8, FRS2, FRZB, FUBP1, FXR2, FZD3, GABPB2, GALNT10, GALNT13, GAS2L1, GATA6, GBA3, GCAT, GCNT2, GIGYF1, GLMN, GLMP, GPD2, GPR82, GRM5, GTF3C3, H3C6, HACD1, HAPSTR1, HELLS, HERC1, HFE, HILPDA, HNRNPM, HOXA10, HOXB9, HOXD1, HPCAL1, HS6ST2, HSD11B1, HSD17B12, HTATIP2, HUS1, ICA1, ICA1L, IFNLR1, IKZF5, IL12B, IL17RC, IL1RAP, IL31RA, IL37, ING3, INO80C, INPP5F, INTS2, INTS3, INTS7, IRF5, ISG15, ITFG1, ITFG2, ITGB1, IVD, JMJD6, KAT6B, KCNC2, KCNH5, KCNJ5, KCNK1, KCNMA1, KCNRG, KCTD1, KDM1B, KDM4B, KIAA1217, KIF5A, KLF2, KLHL10, KLHL42, KLHL5, KMT5A, KPNA3, KPNB1, KSR1, L1CAM, LAIR2, LAMB4, LARP4B, LEPR, LGALS4, LGALS8, LGALSL, LHFPL6, LILRA5, LIMD1, LIMS2, LONRF3, LPAR5, LPIN2, LRFN3, LRP1, LRPAP1, LRRC45, LST1, LTAP1, LTBR, LTN1, LUC7L, LUC7L2, LURAP1L, LYRM4, LYSMD1, LYSMD3, LYZ, MAFB, MAFF, MAGEA4, MAGEB4, MAGEF1, MAPK1, MAX, MBD1, MBNL2, MCAM, MCTP2, ME1, MEF2B, MEX3C, MFGE8, MFN1, MFSD12, MIB1, MIB2, MICAL3, MINK1, MINPP1, MMP16, MMP25, MNT, MOV10L1, MRAS, MRPS30, MRTO4, MS4A1, MTERF2, MTHFD2L, MTRES1, MUC4, MYH14, MYH15, MYO19, MYO1F, MYT1, N4BP3, NAP1L4, NCK1, NDP, NDUFB8, NEU3, NF1, NFAT5, NFATC1, NIP7, NIPBL, NPAS1, NSD3, NUCKS1, NUP58, NXT1, ODAD2, OLAH, OSGEPL1, OVOL2, OXR1, PABIR1, PABPC1L, PACS1, PAF1, PANK1, PAPPA, PAQR5, PCBP2, PCGF5, PCSK1N, PCSK2, PDE3B, PDE4DIP, PDLIM7, PELI2, PER3, PEX2, PFDN4, PFN4, PGBD3, PGGT1B, PHF20, PI15, PIAS2, PIN4, PKNOX2, PLA2G4D, PLCXD1, PLK3, PLPP4, POLR1G, POLR2D, POLR3C, POMGNT1, PON2, PPFIBP1, PPP2R3C, PPP2R5B, PPP4R2, PPP5C, PRG4, PRKAG2, PRKCE, PRKCZ, PRMT8, PRODH, PRODH2, PSEN2, PTBP1, PTGER3, PTGR3, PTPRM, PYCR1, R3HCC1L, RAB11FIP3, RAB12, RABGAP1L, RAD18, RANBP3, RAPGEF5, RAVER2, RB1, RBBP5, RCN2, RDX, RERE, REV3L, RFC3, RGL3, RGS2, RHBDL2, RIC8B, RICTOR, RNASEL, RNASET2, RNF144A, RPRD2, RPS6KB1, RRAS2, RRN3, RSU1, RUFY1, RUFY3, RXRB, RYR1, SAFB2, SAMD10, SARM1, SATL1, SCAI, SCAMP1, SCARA3, SCML4, SCN11A, SCOC, SEC16B, SEMA4C, SENP6, SERPINB13, SGPP2, SGSM1, SH2D3A, SH2D4B, SH3TC1, SHOX2, SHQ1, SIGLEC7, SLC17A7, SLC18A2, SLC19A1, SLC1A7, SLC25A27, SLC26A6, SLC2A9, SLC30A10, SLC34A1, SLC35F3, SLC37A4, SLC39A6, SLC39A8, SLC41A2, SLC43A1, SLC44A5, SLC5A9, SLC66A1, SLC6A4, SLC8A2, SMC2, SMPD1, SMYD5, SNAPC1, SNAPC3, SNTB1, SORT1, SOS2, SOX6, SPAG8, SPATC1L, SPPL2B, SPRR4, SRCAP, SREBF2, SRGAP2, SSH1, SSR1, ST7L, ST8SIA4, STAG1, STK35, STRC, STS, STT3A, STX16, SULF1, SURF2, SYCE1, TAB1, TAF11, TAL1, TAOK2, TASOR2, TBC1D10A, TBX18, TCEA1, TEAD3, TECPR2, TESMIN, TEX2, TFDP1, THAP5, THRA, THUMPD3, TLE1, TMCO4, TMEM268, TMEM64, TMEM68, TNFAIP6, TNK2, TNPO1, TOPORS, TP53AIP1, TPM1, TPP2, TPRG1, TRA, TRAM2, TRD, TREX1, TRIM56, TRIM65, TRIOBP, TRMT1L, TRPV4, TSC22D3, TSPYL5, TTC7A, TTN, TUBA8, TUBB1, TYSND1, UAP1L1, UBASH3B, UBE3B, UBLCP1, UBOX5, UBR5, UCHL5, ULK2, USP12, USP34, USP40, UTP25, VAMP5, VHL, VPREB3, VPS13D, VPS33A, VPS37A, WDR44, WDR48, WDR91, WFDC6, WIPI1, WRAP53, YEATS2, ZBTB14, ZBTB44, ZBTB7A, ZDHHC21, ZFAND4, ZFAND6, ZIC1, ZKSCAN5, ZNF10, ZNF184, ZNF189, ZNF248, ZNF354A, ZNF554, ZNF574, ZNF606, ZNF607, ZNF609, ZNF629, ZNF668, ZNF710, ZNF81
Column: jcmm0013-3343-sd2.xls-cluster7-Gene_Symbol

Paper: PMC4516490 (part 2 of 3)
